Paper: PMC8046355
Gene lists read by software from the paper's tables and supplementary files (Rummagene). Names were converted to human gene symbols, whatever the organism studied; row order is not kept.

Column: pcbi.1008890.s011.xlsx-C_BGF-Y2H_Yachie_et_al_2016-bait
Caption: and the reference score for each study, measured with ROC and PR AUC values. **S5 Data**  Benchmarking of Y2H-SCORES with different Y2H-NGIS datasets.Table A. Erffelinck et al 2018, Table B. Pashkova et al 2016, Table C. Yachie et al 2016, Table D. Schlecht et al 2017, Table E. Yang et al 2018.(XLSX)  Click here for additional data file
Genes (60): AFF4, BCL2L2, BCL6, BNIP3, CCND1, CDC20, CDC25A, CDK4, CDK6, CDKN1A, CDT1, CHEK2, CREB3L2, CSNK1D, CTBP1, DES, EXOSC1, FANCG, FOXM1, IKZF5, LSM2, MAD1L1, MEF2A, MORF4L1, MRFAP1, NCOA4, NEK6, NR5A1, PATZ1, PCM1, PDE4DIP, PICALM, PIK3CB, PLK4, POLR2A, PPARG, PRPF31, PSMD5, RBL2, S100A1, S100P, SH3GLB1, SMAD3, SMAD4, SS18L1, SUPT4H1, SUPT5H, TACC3, TCF7L2, TCL1A, TFEB, TFG, TFPT, TRIM27, TSG101, TUBA1C, UBE2K, UCHL5, VIM, ZBTB16

Column: pcbi.1008890.s011.xlsx-C_BGF-Y2H_Yachie_et_al_2016-prey
Genes (312): ABI1, ACKR3, ACSL3, ADD1, ADRM1, AFF4, AKAP9, AKT1, AKT2, ALDH2, AP2B1, APP, ARHGAP26, ARL2BP, ARNT, ATIC, BAP1, BARD1, BCL3, BCL6, BCOR, BIK, BIRC3, BIRC5, BLM, BNIP3L, BRCA1, BRD3, BUB1B, CANT1, CARS1, CASP8, CBLB, CCDC6, CCNA1, CCNA2, CCNC, CCND1, CCND3, CCNDBP1, CCNE1, CCNE2, CCNG1, CCNG2, CCNH, CCNI, CCNI2, CCNJ, CCNJL, CCNK, CCNL1, CCNL2, CCNT2, CCNYL1, CDC20, CDC25A, CDC25B, CDC25C, CDK1, CDK16, CDK2, CDK4, CDK6, CDK7, CDK9, CDKN1B, CDKN2D, CDT1, CEP43, CEP55, CHEK2, CHN1, CILK1, CLP1, CNOT7, CREB1, CREB3L1, CRTC3, CSNK1D, CSNK1E, DAXX, DCTN1, DDB2, DDX39A, DDX5, DDX6, DEK, DIAPH2, DLGAP5, DNM1L, DNM2, EBF1, ECT2L, EGFR, ELAVL1, ELL, EPB41, ERCC2, ERCC3, ERG, ESR1, ETV1, ETV5, ETV6, EWSR1, EXOSC5, EXT1, EXT2, EZH2, EZR, FANCD2, FANCE, FANCG, FBXO11, FGFR1, FGFR2, FH, FHL3, FIP1L1, FLI1, FLT3, FOXL2, FOXM1, FOXO1, FOXO3, GAS7, GATA1, GATA2, GATA3, GFAP, GIT1, GOPC, GPC3, GRB2, H3C1, HASPIN, HIP1, HOOK3, HOXA13, IGL, IKZF1, IL21R, IMPDH2, ING1, IRF4, ITK, JAK3, JUN, KDSR, KRT8, LASP1, LBR, LCK, LCP1, LDHA, LIG1, LMNA, LNX1, LPP, LSM3, LYL1, MAD1L1, MAFB, MAML2, MAP2K4, MCM2, MEF2A, MEF2C, MITF, MLH1, MNAT1, MORF4L1, MPLKIP, MRFAP1L1, MSH2, MSI2, MSN, MTA1, MUTYH, MYB, NBN, NCOA4, NDC80, NDEL1, NDRG1, NEFL, NEK11, NEK2, NEK6, NF2, NFE2L2, NFIB, NME1, NMI, NOS3, NOTCH2, NPM1, NR3C1, NR5A1, NSD3, NUTM1, OLIG2, OMD, ORC1, ORC6, PALLD, PATZ1, PAX8, PBK, PBX1, PCNA, PER1, PHF8, PIAS1, PICALM, PIK3R1, PIM1, PLK1, PLK4, PML, PMS1, PMS2, POLR2A, PPARG, PPP1CA, PPP2R2A, PPP2R5C, PRCC, PRF1, PRKAR1A, PRKN, PRPF31, PSEN1, PSMC2, PSMD2, PTPN1, PYCR1, QKI, RAD51B, RAF1, RALGDS, RARA, RASSF1, RBBP8, RBL2, RBM15, RBPMS, RCC1, REL, RET, RING1, RPL11, RPN1, RPS6KB1, RUNX1, S100A1, S100B, SAMHD1, SH3GL1, SH3GLB2, SKA1, SKA3, SMAD1, SMAD3, SMAD4, SP100, SQSTM1, SRC, SRGAP3, SS18L1, STK11, STMN1, STRADB, STX4, STXBP2, SUMO1, SUPT5H, SUZ12, SYK, TACC3, TBCE, TBL1X, TBL1XR1, TCF7L2, TEX11, TFEB, TFG, TMPO, TP53, TP63, TPM3, TPP1, TRIM27, TSC1, TSC2, TTK, TUBA1A, TUBA1B, TUBA1C, TUBA4A, UBE2A, UBE2I, VAMP2, VIM, VIPAS39, VRK1, WDCP, WIF1, YWHAE, YWHAG, ZNF331, ZNF384

Column: pcbi.1008890.s011.xlsx-E_rec-YnH_Yang_et_al_2018-bait; pcbi.1008890.s011.xlsx-E_rec-YnH_Yang_et_al_2018-prey
Genes (75): ADRM1, AP2B1, ARL2, BCL2L2, BIK, BNIP3, BNIP3L, BRMS1, BTG1, CCL14, CCND2, CCND3, CDK4, CDK6, CDKN1A, CDKN2D, CEP55, CNOT7, CTBP1, DAPK1, DDX39A, DMRTB1, EIF4EBP2, EXOSC1, EXOSC5, FHL3, GAA, IGF2, IKZF1, IKZF5, KLF3, LSM2, LSM3, MME, MORF4L1, MRFAP1, MRFAP1L1, MTA1, NMI, OR10AG1, PCNA, PIAS1, PLEKHG7, PPID, PSMC1, PSMC2, PSMD2, PSMD5, QKI, RBBP4, RBBP8, RBFOX2, RBPMS, REEP2, RING1, RYBP, S100A1, S100B, S100P, SARNP, SH3GLB1, SH3GLB2, SNX32, STMN2, STX4, SUPT4H1, SUPT5H, TEX11, TOPBP1, TSG101, UBE2I, UCHL5, VAMP2, VAMP3, WDR7
